Paper: PMC4786741
Gene lists read by software from the paper's tables and supplementary files (Rummagene). Names were converted to human gene symbols, whatever the organism studied; row order is not kept.

Column: v1.xml-Table_1-Gene_ID
Genes (109): ADK, ALOX15, ARG1, BCL2A1, BIRC3, CA2, CCL1, CCL11, CCL13, CCL17, CCL18, CCL19, CCL2, CCL20, CCL22, CCL23, CCL24, CCL3, CCL4L1, CCL5, CCL8, CCR2, CCR7, CD14, CD163, CD200R1, CD209, CD36, CD40, CD68, CD80, CD86, CERK, CHI3L2, CLEC7A, CXCL1, CXCL10, CXCL11, CXCL13, CXCL8, CXCL9, CXCR1, CXCR2, FAS, FCER2, FCGR3B, FN1, GADD45G, HEXB, HLA-DMA, HLA-DOB, HLA-DRB4, HMOX1, HRH1, HS3ST1, HSD11B1, IDO1, IFNA1, IFNA13, IFNA16, IFNA2, IFNA21, IFNA6, IFNB1, IGF1, IL10, IL12A, IL12B, IL15, IL15RA, IL1B, IL1R1, IL1R2, IL1RN, IL23A, IL6, MAF, MRC1, MS4A6A, MSR1, NOS2, OAS1, OASL, P2RY13, P2RY14, PFKFB3, PFKP, PLA1A, PPARG, PSMA2, PSMB9, PSME2, PTX3, SCARA3, SCARF2, SELENOP, SLC26A3, SLC2A6, SLC31A2, SLC7A5, SPHK1, TGFB1, TGFBR2, TLR2, TLR4, TLR5, TNF, TNFSF10, TOR1B

Column: v1.xml-Table_3-GENE_ID
Genes (5): CCL19, CD14, CXCL13, IL1R2, IL6

Column: v1.xml-Table_4-GENE_ID
Genes (16): BIRC3, CCL11, CCL19, CCL20, CCL5, CCR7, CD40, CD86, CXCL13, IL15, IL15RA, IL1B, IL1R1, IL6, IL7R, SLC7A5

Column: v1.xml-Table_4-GENE_ID_1
Genes (13): CD14, CD163, CD36, CLEC7A, CTSC, FCER2, FCGR3B, HS3ST1, MS4A6A, P2RY13, P2RY14, SELENOP, TLR2

Column: v1.xml-Table_5-Gene_ID
Genes (20): ADK, BIRC3, CCL13, CCL19, CD14, CD68, CD86, CERK, CHI3L2, CTSC, CXCL13, HS3ST1, HSD11B1, IL12B, IL1A, IL6, IL7R, PLA1A, SLC31A2, SLC7A5
